Paper: PMC3673968
Gene lists read by software from the paper's tables and supplementary files (Rummagene). Names were converted to human gene symbols, whatever the organism studied; row order is not kept.

Column: pone.0064752.s004.doc-0-Gene_Symbol
Caption: (**Table S4**)  Cluster of Differentiation (CD) genes expressed by Muse-AT that are not expressed by ASCs. (DOC)  Click here for additional data file
Genes (22): CCR1, CCR7, CD2, CD209, CD274, CD3G, CD52, CD53, CD8A, FCGR2A, IL10RA, IL3RA, ITGAX, KLRB1, MS4A7, PECAM1, PTPRC, SELE, SLAMF8, TLR2, TNFSF14, TREM1

Column: pone.0064752.s005.doc-0-Gene_Symbol
Caption: (**Table S5**)  Genes Expressed by ASCs that are not expressed in Muse-AT cells. (DOC)  Click here for additional data file
Genes (37): AK5, ANKRD1, ARHGAP11A, ASPM, AURKB, CDH4, CENPF, CENPI, CLSPN, CMKLR2, DEPDC1, DIAPH3, DLGAP5, E2F8, ESCO2, FGF5, HAPLN1, KIF20A, KIF4A, MKI67, MYH2, NEIL3, NEK2, NTNG1, PLK1, PRSS12, PRUNE2, PYCR1, RAB3B, RGS7, RIMS1, SCUBE3, SGO1, SKA1, SPC24, TICRR, WNK4
